Gene lists read by software from the paper's tables and supplementary files (Rummagene). Names were converted to human gene symbols, whatever the organism studied; row order is not kept.

Genes (18): KCNJ5, KCNJ2, KCNK3, KCNA2, KCNK12, KCNJ10, KCNK9, KCNH2, KCNJ11, KCNA5, KCNK2, KCNH1, KCNQ1, KCNJ3, KCNJ18, KRT76, KCNJ13, KCND3
Column: v1.xml-Table_1-Class

Genes (7): KCNK2, KCNK12, KCNJ3, KCNK3, KCNJ5, KCNK9, KCNQ1
Column: v1.xml-Table_1-Protein

Paper: PMC9908860
